Paper: PMC12305642
Gene lists read by software from the paper's tables and supplementary files (Rummagene). Names were converted to human gene symbols, whatever the organism studied; row order is not kept.

Column: jo5c00615_si_001.pdf-27-Center_Number
Genes (8): H1-0, SUPT20H, C5, HSPB8, C3, C2, C6, C4A
